Paper: PMC11899690
Gene lists read by software from the paper's tables and supplementary files (Rummagene). Names were converted to human gene symbols, whatever the organism studied; row order is not kept.

Column: 40360_2025_Article_900.nxml-Table_1-GENE
Genes (6): HSPA5, ATF4, DDIT3, GAPDH, BCL2, ATF6
